Paper: PMC10166950
Gene lists read by software from the paper's tables and supplementary files (Rummagene). Names were converted to human gene symbols, whatever the organism studied; row order is not kept.

Column: CAM4-12-10091-s001.xlsx-DEG_list-Gene
Caption: gene ontology analyses using these selected genes (45 upregulated and 77 downregulated genes) (Appendix **S1**)  Appendix S1  Click here for additional data file
Genes (109): TNFRSF11B ODAM PGAP3 CCL19 MME TMEM158 SOX1 NPW WFDC2 ADH1B IL1A CPM DUOX1 DHRS2 BMPER COL11A2 HSPA2 DKK4 RBP4 NTS CAPN12 AXDND1 S100A1 EPHA7 GATM ALPL INHBB TPM2 MED1 PDE4C KLK12 OXTR TMPRSS5 IGFL2 KCNA6 JSRP1 DUOXA1 CCDC78 RAB26 PSCA MARCO CACNA1H WASF3 ADAM23 RASD1 SNORC GALNT8 CATSPERQ MYL9 GRB7 PPP1R14A C16orf54 VSIG1 PRR22 ANPEP SRPX FST LRMDA CST7 MAP9 ADAM33 CPNE7 CPS1 PTPRU FSIP1 LGALS9B CARMIL3 BNIP3 C20orf204 S100A3 TFF2 LYVE1 TCN1 PRKAA2 TFF3 VENTX FOXH1 CXCL5 PCSK1 PRSS33 SELL TMC8 P2RX1 PCDH19 CXCL13 RPL39L CCDC88B PRSS2 FGFBP1 LETM2 CPLX2 OLFM1 GLDC CYP2D6 HBB CHGB IGF1 SHC3 CERS4 SIT1 DKK1 AOX1 SPINK4 AIFM3 PLIN5 CEP15 RASD2 C7 CDK12
